Paper: PMC8351546 (part 2 of 3)
Source: Rummagene, which extracts columns of genes from supplementary tables. Genes are given as human symbols even where the study used another organism, and not in the table's order.

Column: mbc-32-1221-s002.xlsx-raw_data-Gene_Symbol_5; mbc-32-1221-s002.xlsx-ratio-Gene_Symbol_5
Caption: Click here for additional data file
Genes (883): AASDHPPT, ABCE1, ABCF1, ABCF3, ABI1, ABLIM1, ABLIM3, ABR, ACACA, ACACB, ACADVL, ACIN1, ACLY, ACOT7, ACTG1, ACTN1, ACTN3, ACTN4, ADAR, ADD1, AFAP1, AFDN, AFTPH, AGFG1, AGO2, AHCTF1, AHCYL1, AHNAK, AHSA1, AJUBA, AKAP1, AKAP12, AKAP13, AKAP9, ALDH1A1, ALMS1, AMPD2, ANAPC1, ANK3, ANKRD17, ANKS1A, ANKS4B, ANLN, ANXA1, ANXA2, AP2B1, AP3B1, AP3B2, AP4E1, APBB2, APOBR, ARAP3, ARCN1, ARF4, ARF5, ARF6, ARFGAP2, ARFGAP3, ARFIP1, ARHGAP1, ARHGAP12, ARHGAP21, ARHGAP29, ARHGAP31, ARHGAP32, ARHGAP35, ARHGEF16, ARHGEF28, ARHGEF5, ARHGEF7, ARPC1B, ASAP1, ASCC3, ASMTL, ASNS, ATG2A, ATG2B, ATG3, ATP4A, ATP5F1A, ATP6V1A, ATXN10, ATXN2, ATXN2L, BACH1, BAIAP2L1, BCAR1, BCAR3, BCAS1, BCAS3, BICC1, BIRC6, BLTP3B, BMP2K, BRAF, BRCA1, BRCA2, BUB1, BUB1B, C1orf116, C1orf198, C6orf132, CACUL1, CAD, CAMK2D, CAMK2G, CAMSAP1, CAMSAP2, CAMSAP3, CAP1, CAPG, CAPRIN1, CAPZA1, CAPZA2, CAPZB, CARMIL1, CASP8, CAST, CAT, CAV1, CC2D1A, CCDC102A, CCDC22, CCT2, CCT3, CCT4, CCT5, CCT6A, CCT8, CD2AP, CDC123, CDC16, CDC25C, CDC37, CDH20, CDV3, CEBPZ, CECR2, CELF1, CEP152, CEP164, CEP170, CEP170B, CEP350, CEP55, CEP85, CEP97, CFL2, CGN, CHMP4B, CIAPIN1, CIP2A, CKAP2, CKAP2L, CKAP5, CLASP1, CLIC1, CLINT1, CLIP1, CLMN, CLTC, CNN2, CNN3, CNOT1, CNOT12, CNOT8, COBL, COBLL1, COG1, COL17A1, COPA, COPB1, COPB2, COPG2, CORO1B, CORO1C, CORO7, CPAP, CPSF3, CRMP1, CSDE1, CSK, CSNK1A1, CTDSP2, CTNNA1, CTNNB1, CTNND1, CTTN, CTTNBP2NL, CTU2, CUL4A, CUX1, CXADR, CYLD, DAB2, DBN1, DBNL, DBT, DCLK1, DCP1A, DCTN1, DCTN2, DCTN4, DDX17, DDX39B, DDX3X, DDX4, DDX59, DDX6, DENND4C, DENND6A, DEPDC7, DES, DGKA, DHX29, DIAPH2, DLG1, DLGAP5, DNAJC13, DNM1L, DOCK1, DOCK5, DOCK7, DOK1, DPYSL2, DPYSL3, DRG1, DSC3, DSG2, DSP, DVL2, DVL3, DYNC1LI2, EDC3, EDC4, EEF2, EFHD1, EFHD2, EHBP1, EHBP1L1, EHD1, EHD3, EIF2AK2, EIF2AK3, EIF2B1, EIF2S1, EIF3C, EIF3F, EIF3G, EIF3H, EIF3J, EIF4B, EIF4EBP3, EIF4G1, EIF4G2, EIF4G3, EIF5, ELP4, EMD, EML4, ENAH, EPB41, EPB41L1, EPG5, EPN2, EPRS1, EPS15, EPS15L1, EPS8, EPS8L1, EPS8L2, ERBB2, ERBIN, ERC1, ERCC6L, ESRP1, ESYT1, ESYT2, ETF1, EVL, EVPL, EXO5, EXOC4, EXOSC10, EZR, FAM114A2, FAM120A, FAM135A, FAM193A, FARSB, FASN, FCHO2, FERMT2, FGD4, FGD6, FHIP1A, FHOD1, FKBP15, FLNA, FLNB, FLNC, FLOT2, FNBP1L, FOXO3, FRMD4B, FRYL, FUBP3, FYCO1, G3BP1, G6PD, GAB1, GAK, GAPVD1, GBE1, GBP6, GDI2, GEMIN5, GEN1, GFAP, GIGYF2, GINS4, GLO1, GLRX3, GOLGA3, GOLGA4, GOLGA5, GOLGB1, GOLPH3L, GPBP1L1, GRK2, GSPT1, GTSE1, HAUS3, HAUS6, HAUS8, HBS1L, HCFC1, HDLBP, HEATR5B, HELLS, HELZ, HGS, HIVEP2, HMMR, HNRNPA1, HNRNPAB, HNRNPD, HNRNPH2, HNRNPM, HNRNPR, HNRNPU, HS1BP3, HSP90AB1, HSPA1A, HSPA4L, HSPA5, HSPA8, HSPA9, HSPD1, HSPH1, IARS2, IBTK, IFFO2, IFIH1, IFRD1, IGBP1, IMPDH2, INPP5B, INPP5F, INPPL1, IPO7, IQGAP1, ISG15, IST1, ITGA2, ITGB1, ITPRID2, ITSN2, JCAD, JPT1, KANK1, KANK2, KIAA1217, KIAA1671, KIDINS220, KIF11, KIF13B, KIF15, KIF5A, KIF5B, KLC1, KLHL13, KNL1, KPNA3, KRT18, KRT19, KRT8, KTN1, LAD1, LARP1, LARP4, LASP1, LATS1, LBR, LIMA1, LIMD1, LMNA, LMO7, LPP, LRBA, LRCH3, LRRC7, LRRFIP2, LRSAM1, LTA4H, LTV1, LUZP1, LYPLA2, LZIC, LZTS2, MACC1, MACF1, MADD, MAGED2, MAGI3, MAP3K1, MAP4, MAP4K4, MAP7, MAP7D1, MAP7D3, MAPK8IP3, MAST4, MASTL, MAT2A, MB21D2, MCCC1, MED15, MED23, MET, MICAL3, MICALL2, MINK1, MIOS, MISP, MLXIP, MNMIP1, MPDZ, MPHOSPH10, MPHOSPH8, MPP1, MRE11, MRPS31, MRTFA, MRTFB, MSN, MTCL1, MTFR1, MTFR1L, MTHFD1, MTMR3, MTMR4, MTR, MTUS1, MVP, MYH10, MYH11, MYH14, MYH9, MYO19, MYO1B, MYO1C, MYO1E, MYO6, MYO9A, MYOF, N4BP2, NACA, NAP1L1, NAP1L4, NAV2, NAV3, NCAPG, NCAPH, NCK1, NCKAP5, NDRG1, NDUFAF7, NECAP2, NECTIN2, NEDD1, NEDD4, NEDD4L, NEFH, NEK1, NEK9, NF2, NHERF1, NHS, NHSL1, NIBAN2, NOTCH2, NPM1, NRM, NUCLEOLIN, NUDC, NUDT5, NUFIP2, NUP153, NUP205, NUP214, NUP62, NUP88, NUP98, OBI1, OCRL, OFD1, OSBPL11, OSBPL3, OSBPL9, OSTF1, OTUD4, OXSR1, PABPC1, PABPC1L, PABPC4, PACS1, PAICS, PAK1, PAK2, PAK3, PALM2AKAP2, PALS1, PARD3B, PARG, PARVA, PASK, PATJ, PATL1, PBDC1, PC, PCBP1, PCBP2, PCBP3, PCCA, PCCB, PCDH1, PDAP1, PDE4DIP, PDLIM1, PDLIM5, PEAK1, PEX5, PFKL, PFKM, PHACTR4, PHAF1, PHLDB1, PHLDB2, PHYHIPL, PICALM, PIK3C2A, PKM, PKN1, PKN2, PKP3, PKP4, PLA2G4A, PLAA, PLEC, PLEK2, PLEKHA5, PLEKHA6, PLEKHG3, PLEKHH2, PLEKHN1, PLIN2, PLIN3, POLA1, PPAT, PPFIBP1, PPID, PPL, PPP1CC, PPP1R12A, PPP1R13B, PPP1R13L, PPP1R15B, PPP1R9A, PPP1R9B, PPP2R2A, PPP2R3A, PPP4R1, PPP6R1, PPP6R3, PRDX1, PRDX2, PRDX4, PRPF40A, PRPH, PRRC1, PRRC2A, PRRC2B, PRRC2C, PRUNE1, PSD3, PSMB10, PSMD1, PSMD14, PSMD2, PTBP1, PTK2, PTPN12, PTPN13, PTPN23, PUF60, PUM1, PUM2, PXN, RAB10, RAB11FIP1, RAB11FIP2, RAB11FIP5, RAB1A, RABGAP1, RACK1, RANBP2, RAPGEF2, RAPGEF6, RAPH1, RASAL1, RASAL2, RBM44, RBM47, RC3H1, RDX, RHEB, RINT1, RIPK1, RNF121, RNF214, RNF25, ROCK2, RPA1, RPAP3, RPL11, RPL3, RPL9, RPLP0, RPS16, RPS17, RPS2, RPS23, RPS27L, RPS6KA1, RPS6KC1, RRM2, RRM2B, RTN4, RUFY1, RUVBL1, S100A11, SACK1B, SACK1H, SASS6, SCEL, SCFD1, SCFD2, SCRIB, SCYL1, SCYL2, SDCBP, SEC13, SEC16A, SEC22B, SEC24B, SECISBP2L, SERBP1, SERPINH1, SF1, SF3A3, SF3B1, SF3B3, SFN, SGSM3, SH3BP2, SH3BP4, SH3GL1, SH3KBP1, SH3PXD2B, SH3RF1, SHCBP1, SHROOM2, SHROOM3, SHROOM4, SIPA1, SIPA1L1, SIPA1L3, SKA3, SLAIN2, SLC20A1, SLC25A31, SLC2A1, SLC30A6, SLC4A7, SLITRK4, SLK, SMC4, SMCR8, SMG7, SMG9, SNAP29, SNAP91, SNCG, SND1, SNF8, SNRPD2, SNX27, SNX6, SNX9, SORBS1, SORBS2, SPAG5, SPAG9, SPART, SPATA2, SPDL1, SPECC1L, SPICE1, SPTAN1, SPTBN1, SPTBN2, SQSTM1, SREBF2, SRP54, SRP68, SRPRA, SSH1, SSH2, SSH3, SSRP1, STAM, STAMBPL1, STARD13, STAT1, STAT3, STAT5A, STAU1, STAU2, STIL, STIM1, STK24, STRIP1, STRN, STRN3, STRN4, SVIL, SWAP70, SYAP1, SYNCRIP, SYNE2, SYNJ1, SYNJ2, SYNM, SYNPO, SYNRG, SYTL2, SYTL4, SYTL5, TAB1, TAB2, TACC1, TACC2, TACC3, TAF15, TAF7, TAGLN2, TANC1, TANC2, TARDBP, TBC1D15, TBC1D5, TBCB, TBCE, TCF12, TCP1, TDRP, TES, TFDP1, TGS1, THBS1, TIMM44, TIPRL, TJP1, TJP2, TKT, TLN1, TLN2, TMEM33, TMF1, TMOD3, TMPO, TNK1, TNPO1, TNPO2, TNRC6A, TNRC6B, TNS1, TNS3, TNS4, TOB2, TOP2A, TOP2B, TOR1AIP1, TP53BP2, TRAP1, TRAPPC12, TRAPPC9, TRIM25, TRIO, TRIP6, TSC1, TSC22D1, TTF2, TTK, TUBA1C, TUBB, TUBB1, TUBB2B, TUBB3, TUBB4B, TUBB6, TUFM, TWF1, TWF2, TXN, TXNIP, UACA, UBAP2, UBAP2L, UBC, UBXN4, UCP3, UEVLD, UNC45A, UPF1, USH1C, USO1, USP10, USP4, USP47, USP7, UTP14A, VASP, VCL, VCP, VCPIP1, VDAC2, VDAC3, VIM, VPS13C, VPS37A, VPS8, WASHC2C, WASL, WDR36, WDR37, WDR45, WEE2, WIPI2, WNK1, WWC1, XAB2, XIAP, XRN1, YTHDC2, YTHDF3, ZC3HAV1, ZFYVE1, ZFYVE16, ZNF638, ZW10, ZYX

Column: mbc-32-1221-s002.xlsx-raw_data-Gene_Symbol_6; mbc-32-1221-s002.xlsx-ratio-Gene_Symbol_6
Caption: Click here for additional data file
Genes (856): AAK1, AASDHPPT, ABCE1, ABCF1, ABI1, ABLIM1, ABLIM2, ABLIM3, ABR, ACACA, ACACB, ACIN1, ACLY, ACOT7, ACTG1, ACTN1, ACTN3, ACTN4, ADAR, ADD1, ADPRM, AFAP1, AFDN, AFF2, AFTPH, AGFG1, AGO2, AGO3, AHCYL1, AHNAK, AHR, AKAP1, AKAP12, AKAP13, AKAP9, ALDH1A1, ALMS1, ANK3, ANKRD17, ANKRD28, ANKS1A, ANLN, ANXA1, ANXA2, AP2B1, AP3B1, AP3B2, APBB2, APOBR, ARAP3, ARCN1, ARF4, ARF6, ARFGAP2, ARFGAP3, ARHGAP1, ARHGAP12, ARHGAP21, ARHGAP29, ARHGAP31, ARHGAP32, ARHGAP35, ARHGAP42, ARHGEF28, ARHGEF5, ARHGEF7, ARL15, ARPC1B, ASAP1, ASCC3, ATG2B, ATG3, ATP4A, ATP5F1A, ATP6V1A, ATP6V1B2, ATXN10, ATXN2, ATXN2L, AURKA, BACH1, BAIAP2, BAIAP2L1, BCAR1, BCAS1, BCAS3, BICC1, BIRC6, BMP2K, BRAF, BRCA1, BRCA2, BRIP1, BUB1, BUB1B, BZW2, C1orf116, C1orf198, CACUL1, CAD, CAMK2D, CAMK2G, CAMSAP1, CAMSAP2, CAPG, CAPRIN1, CAPZA1, CAPZA2, CAPZB, CARMIL1, CARS1, CASP8, CAST, CAV1, CC2D1A, CCDC102A, CCDC186, CCDC22, CCP110, CCT2, CCT4, CCT5, CCT6A, CCT8, CD2AP, CDC123, CDC37, CDC37L1, CDV3, CEBPZ, CEP152, CEP164, CEP170, CEP170B, CEP43, CEP55, CEP85, CEP97, CFL2, CGN, CHMP4B, CIAPIN1, CIP2A, CKAP2, CKAP2L, CKAP5, CLIC1, CLINT1, CLIP1, CLMN, CLTC, CNN3, CNOT1, CNOT12, CNOT8, COBL, COBLL1, COG1, COL17A1, COPA, COPB1, COPB2, COPG2, CORO1B, CORO1C, CORO7, CPAP, CPEB4, CRMP1, CSDE1, CSK, CSNK1A1, CSRP1, CTDSP2, CTNNA1, CTNNB1, CTNND1, CTTN, CTTNBP2, CTTNBP2NL, CTU2, CUL4A, CXADR, CYLD, CYP4A11, DAB2, DBN1, DBNL, DBT, DCLK1, DCTN2, DCTN4, DDX17, DDX39B, DDX3X, DDX4, DDX59, DDX6, DENND4C, DENND6A, DEPDC7, DES, DGKA, DHX29, DHX38, DIAPH2, DKC1, DLG1, DLGAP5, DNAJC13, DOCK1, DOCK5, DOCK7, DOK1, DPYSL2, DPYSL3, DRG1, DSC3, DSG2, DSP, DVL2, DVL3, DYNC1LI2, ECHDC1, EDC3, EDC4, EEF2, EFHD1, EFHD2, EFNB1, EGFR, EHBP1, EHBP1L1, EHD1, EHD3, EIF2A, EIF2AK2, EIF2B1, EIF3A, EIF3C, EIF3D, EIF3F, EIF3G, EIF3H, EIF4B, EIF4EBP3, EIF4G1, EIF4G2, EIF4G3, EIF5, EMD, EML4, ENAH, ENDOD1, EPB41, EPB41L1, EPG5, EPHA2, EPN2, EPRS1, EPS15, EPS15L1, EPS8, EPS8L2, ERBB2, ERBIN, ERC1, ERCC6L, ESRP1, ESYT1, ESYT2, ETF1, EVPL, EXO5, EXOC4, EXOC7, EXOSC10, EXOSC9, EZR, FAM114A2, FAM120A, FAM193A, FARSB, FASN, FCHO2, FGD4, FGD6, FHIP1A, FHL2, FHOD1, FKBP15, FLNA, FLNB, FLNC, FLOT2, FNBP1L, FOXO3, FRMD4B, FUBP3, FXR1, G3BP1, G6PD, GAB1, GAK, GAPVD1, GARRE1, GBE1, GBP6, GCLC, GDI2, GEMIN5, GEN1, GFAP, GGA3, GIGYF2, GIT1, GLRX3, GOLGA3, GOLGA4, GOLGA5, GOLGB1, GPRIN1, GPSM2, GRK2, GSPT1, GTSE1, HADHA, HAUS3, HAUS6, HBS1L, HCFC1, HDLBP, HEBP1, HELLS, HELZ, HIVEP2, HMMR, HNRNPA1, HNRNPAB, HNRNPH1, HNRNPM, HNRNPR, HPS5, HS1BP3, HSP90AB1, HSPA1A, HSPA4, HSPA4L, HSPA5, HSPA8, HSPA9, HSPD1, HSPH1, IBTK, IDO1, IFFO2, IFIH1, IGBP1, IMPDH2, INPP5B, IPO7, IQGAP1, IRS2, ISG15, IST1, ITGA2, ITGB1, ITPRID2, JCAD, JPT1, JUP, KANK1, KANK2, KIAA1217, KIAA1671, KIDINS220, KIF11, KIF13B, KIF23, KIF5A, KIF5B, KNL1, KPNA3, KPNA4, KRT18, KRT19, KRT8, KTN1, LAD1, LARP1, LARP4, LASP1, LATS1, LBR, LIMA1, LIMD1, LIMS1, LLGL1, LMNA, LMO7, LPP, LRCH3, LRRC7, LRRFIP2, LRSAM1, LTA4H, LUZP1, LYPLA2, LZIC, LZTS2, MACC1, MACF1, MADD, MAGED1, MAGED2, MAGI3, MAP2, MAP3K1, MAP4, MAP4K4, MAP7, MAP7D1, MAP7D3, MAPK8IP3, MAST4, MASTL, MB21D2, MCCC1, MET, MICAL3, MICALL2, MID1IP1, MINK1, MIOS, MISP, MITF, MLXIP, MNMIP1, MPHOSPH8, MRE11, MRPS31, MRTFA, MRTFB, MSN, MTFR1, MTFR1L, MTHFD1, MTMR3, MTMR4, MTR, MTUS1, MVP, MX2, MYH10, MYH11, MYH14, MYH9, MYO1B, MYO1C, MYO1D, MYO1E, MYO6, MYOF, N4BP2, NACA, NAP1L1, NAP1L4, NAV2, NAV3, NCAPG, NCK1, NDRG1, NDUFAF7, NECAP2, NECTIN2, NEDD1, NEDD4L, NEFH, NEK1, NEK9, NF2, NHERF1, NHS, NHSL1, NIBAN2, NOTCH2, NPM1, NRM, NUDC, NUDT5, NUFIP2, NUMBL, NUP188, NUP214, NUP62, NUP88, NUP98, OBI1, OCRL, OSBPL3, OSBPL9, OSTF1, OTUD4, OXSR1, PABPC1, PABPC1L, PABPC4, PACS1, PAK1, PAK2, PAK3, PALM2AKAP2, PALS1, PARD3B, PARVA, PASK, PATJ, PATL1, PBDC1, PC, PCBP1, PCBP2, PCBP3, PCCA, PCCB, PCDH1, PDAP1, PDE4DIP, PDLIM1, PDLIM5, PEAK1, PEX5, PFKL, PHACTR4, PHLDB1, PHLDB2, PHYHIPL, PICALM, PIK3C2A, PKM, PKN1, PKN2, PKP3, PKP4, PLA2G4A, PLEC, PLEKHA5, PLEKHA6, PLEKHG3, PLEKHH2, PLEKHN1, PLK1, POLA1, POLRMT, PPAT, PPFIBP1, PPID, PPL, PPP1CC, PPP1R12A, PPP1R13B, PPP1R13L, PPP1R15B, PPP1R9A, PPP1R9B, PPP2R2A, PPP2R3A, PPP3CB, PPP4R1, PPP6R1, PPP6R3, PRDX1, PRDX2, PRDX4, PRPH, PRR9, PRRC1, PRRC2A, PRRC2B, PRRC2C, PRUNE1, PSMB10, PSMD1, PSMD14, PSMD2, PTBP1, PTK2, PTPN12, PTPN13, PTPN23, PUF60, PUM1, PUM2, PXN, RAB10, RAB11FIP1, RAB11FIP5, RAB3GAP2, RACK1, RAD21, RANBP2, RAP2A, RAPGEF6, RAPH1, RASAL1, RASAL2, RBM44, RBM47, RBSN, RC3H1, RDX, RERE, RHEB, RINT1, RIPK1, RNF121, RNF214, RNF25, ROCK1, RPA1, RPAP3, RPL11, RPL23, RPL3, RPL9, RPLP0, RPS16, RPS2, RPS23, RPS27L, RPS3, RPS6KA1, RPS6KC1, RRM2, RRM2B, RTN4, RUVBL1, S100A11, SACK1B, SACK1H, SAMD4B, SASS6, SCEL, SCFD1, SCFD2, SCRIB, SCYL1, SCYL2, SDCBP, SEC13, SEC16A, SEC22B, SEC23IP, SEC24B, SECISBP2L, SERBP1, SERPINH1, SF1, SF3A3, SF3B1, SF3B3, SGSM3, SH3BP2, SH3BP4, SH3GL1, SH3KBP1, SH3PXD2B, SH3RF1, SHCBP1, SHROOM2, SHROOM3, SHROOM4, SIPA1L1, SIPA1L3, SKA3, SLAIN2, SLC12A6, SLC25A31, SLC2A1, SLC4A7, SLITRK4, SLK, SMAP1, SMC4, SMG7, SMG9, SMTN, SNAP29, SNAP91, SNCG, SND1, SNRPD2, SNRPE, SNRPN, SNX2, SNX27, SNX6, SNX7, SNX9, SORBS1, SORBS2, SOWAHC, SPAG5, SPAG9, SPART, SPATA2, SPDL1, SPECC1L, SPICE1, SPTAN1, SPTBN1, SPTBN2, SQOR, SQSTM1, SRBD1, SREBF2, SRGAP2, SRP54, SRP68, SRPRA, SSH1, SSH2, STAM, STAMBPL1, STARD13, STAT1, STAT3, STAT6, STAU1, STAU2, STIL, STIM1, STK24, STOM, STRIP1, STRN, STRN3, STRN4, SVIL, SWAP70, SYAP1, SYMPK, SYNCRIP, SYNJ1, SYNJ2, SYNM, SYNPO, SYNRG, SYTL2, SYTL4, SYTL5, TAB1, TAB2, TACC1, TACC2, TACC3, TAF15, TAF7, TAGLN2, TANC1, TANC2, TARDBP, TARS3, TBC1D10B, TBC1D15, TBCC, TBCE, TCP1, TES, TFDP1, TGS1, TIMM44, TIPRL, TJP1, TJP2, TLN1, TLN2, TMEM33, TMF1, TMOD3, TMPO, TNK1, TNPO1, TNPO2, TNRC6A, TNRC6B, TNS1, TNS3, TNS4, TOB2, TOP2A, TOP2B, TP53BP2, TRAP1, TRAPPC12, TRIM25, TRIO, TRIP4, TRIP6, TSC22D1, TTF2, TTK, TUBA1C, TUBB, TUBB1, TUBB2B, TUBB3, TUBB4B, TUBB6, TUFM, TWF1, TWF2, TXN, TXNIP, UACA, UBAP2, UBAP2L, UBC, UEVLD, UNC45A, UPF1, USH1C, USO1, USP10, USP4, USP5, USP7, UTP14A, VASP, VCL, VCPIP1, VDAC2, VDAC3, VIM, VPS37A, VPS8, WASF2, WASHC2C, WASL, WDR36, WDR37, WIPI2, WNK1, WWC1, XAB2, XIAP, XRN1, YTHDC2, YTHDF3, ZC3H14, ZC3HAV1, ZFP36L2, ZFYVE1, ZFYVE16, ZW10, ZYX

Column: mbc-32-1221-s002.xlsx-raw_data-Gene_Symbol_7; mbc-32-1221-s002.xlsx-ratio-Gene_Symbol_7
Caption: Click here for additional data file
Genes (906): AASDHPPT, ABCD3, ABCE1, ABCF1, ABCF3, ABI1, ABLIM1, ABLIM3, ABR, ACACA, ACACB, ACADVL, ACIN1, ACLY, ACOT7, ACTG1, ACTN1, ACTN3, ACTN4, ADAR, AFAP1, AFDN, AFTPH, AGFG1, AGO2, AGO3, AHCYL1, AHCYL2, AHNAK, AHSA1, AJUBA, AKAP1, AKAP12, AKAP13, AKAP9, ALDH1A1, ALMS1, AMPD2, ANK3, ANKRD17, ANKRD28, ANLN, ANXA1, ANXA2, AP2B1, AP3B1, AP3B2, AP3S1, AP4E1, APBB2, APOBR, ARAF, ARAP3, ARCN1, ARF1, ARF4, ARF5, ARF6, ARFGAP1, ARFGAP2, ARFIP1, ARFIP2, ARHGAP1, ARHGAP12, ARHGAP21, ARHGAP29, ARHGAP31, ARHGAP32, ARHGAP42, ARHGDIA, ARHGEF28, ARHGEF5, ARHGEF7, ARL15, ARPC1B, ARPC4, ASAP1, ASAP2, ASCC3, ASNS, ATG2B, ATG3, ATP4A, ATP5F1A, ATP6V1A, ATP6V1B2, ATXN10, ATXN2, ATXN2L, AURKA, BACH1, BAIAP2, BAIAP2L1, BCAR1, BCAR3, BCAS1, BCAS3, BCAT1, BDNF, BICC1, BIRC6, BLMH, BLVRA, BMP2K, BPNT1, BRAF, BRCA1, BUB1, BUB1B, BZW2, C1orf116, C1orf198, C6orf132, CAD, CAMK2D, CAMK2G, CAMSAP1, CAMSAP3, CAPG, CAPRIN1, CAPZA1, CAPZA2, CAPZB, CARMIL1, CASP8, CAST, CAV1, CAVIN1, CC2D1A, CC2D1B, CCDC102A, CCDC186, CCDC22, CCP110, CCT2, CCT4, CCT6A, CCT8, CD2AP, CDC123, CDC20, CDC25C, CDC37, CDC37L1, CDV3, CEBPZ, CELF1, CEP164, CEP170, CEP170B, CEP43, CEP55, CEP85, CEP97, CFL2, CGN, CHAMP1, CHMP2B, CHMP4B, CHMP5, CIAPIN1, CIP2A, CKAP2, CKAP2L, CKAP5, CLIC1, CLINT1, CLIP1, CLIP2, CLMN, CLTC, CNN2, CNN3, CNNM2, CNOT11, CNOT12, CNOT2, CNOT8, COBLL1, COG1, COL17A1, COPA, COPB1, COPB2, COPG2, CORO1B, CORO1C, CORO7, CPAP, CRMP1, CSDE1, CSK, CSNK1A1, CSRP1, CTDSP2, CTNNA1, CTNNB1, CTNND1, CTTN, CTTNBP2NL, CTU2, CUL4A, CXADR, CYLD, DAB2, DBN1, DBNL, DBT, DCLK1, DCP1A, DCTN2, DCTN4, DDX17, DDX19A, DDX39B, DDX3X, DDX6, DENND4C, DENND6A, DEPDC7, DES, DGKA, DHX29, DIAPH2, DLG1, DLG5, DLGAP5, DNAJC13, DNM1L, DOCK1, DOCK5, DOCK7, DOK1, DPYSL2, DPYSL3, DRG1, DSC3, DSG2, DVL2, DVL3, DYNC1LI1, DYNC1LI2, ECHDC1, EDC3, EDC4, EEF1D, EEF2, EFHD1, EFHD2, EHBP1, EHBP1L1, EHD1, EHD3, EIF2AK2, EIF2B1, EIF2S1, EIF3A, EIF3C, EIF3D, EIF3F, EIF3G, EIF3H, EIF3J, EIF4B, EIF4EBP3, EIF4G1, EIF4G2, EIF4G3, EIF5, EIF5A, ELP4, EMD, EML4, EMSY, ENAH, ENDOD1, EPB41, EPB41L1, EPG5, EPN2, EPRS1, EPS15, EPS15L1, EPS8, EPS8L2, ERBB2, ERBIN, ERC1, ESRP1, ESYT1, ESYT2, ETF1, EVL, EVPL, EXO5, EXOC4, EXOSC10, EXOSC9, EZR, FAM107B, FAM114A2, FAM120A, FAM193A, FCHO2, FERMT2, FGD4, FGD6, FHL2, FHOD1, FKBP15, FLNA, FLNB, FLNC, FLOT2, FLRT2, FNBP1L, FOXO1, FOXO3, FRMD4B, FUBP3, FXR1, G3BP1, G6PD, GAB1, GAK, GDI2, GEN1, GFAP, GGA3, GIGYF2, GINS4, GLO1, GLRX3, GNB2, GOLGA3, GOLGA4, GOLGA5, GOLPH3L, GPATCH1, GPBP1L1, GPRIN1, GPSM2, GRK2, GSPT1, GTF2A1, GTSE1, HAUS3, HAUS6, HAUS8, HBS1L, HCFC1, HDLBP, HEBP1, HELLS, HGS, HMMR, HNF1B, HNRNPA1, HNRNPA2B1, HNRNPA3, HNRNPAB, HNRNPD, HNRNPL, HNRNPM, HNRNPR, HNRNPU, HS1BP3, HSP90AB1, HSPA1A, HSPA4L, HSPA5, HSPA8, HSPA9, HSPH1, IBTK, IDO1, IFFO2, IFIH1, IGBP1, IK, ILKAP, IMPDH2, INPP5B, INPP5F, IPO7, IRS2, ISG15, IST1, ITGA2, ITGB1, ITPRID2, JCAD, JUND, JUP, KANK1, KANK2, KIAA0930, KIAA1191, KIAA1217, KIAA1671, KIDINS220, KIF23, KIF5A, KLC1, KLHL13, KNL1, KPNA3, KPNA4, KRT14, KRT18, KRT19, KRT23, KRT78, KRT8, KTN1, LAD1, LARP1, LARP1B, LARP4, LASP1, LATS1, LBR, LIMA1, LIMD1, LIMS1, LLGL1, LMNA, LMO7, LPP, LRCH3, LRRC7, LRRFIP2, LRSAM1, LTA4H, LTV1, LUZP1, LYPLA2, LZIC, LZTS2, MACC1, MADD, MAGED1, MAGED2, MAGI3, MAP2, MAP3K1, MAP4, MAP4K4, MAP7, MAP7D1, MAP7D3, MAPK8IP3, MARVELD2, MASTL, MAT2A, MB21D2, MCCC1, MED15, MFAP1, MICAL3, MICALL2, MID1IP1, MINK1, MIOS, MISP, MITF, MLXIP, MNMIP1, MOB1B, MPP1, MRE11, MRPS31, MRTFA, MRTFB, MSN, MTFR1, MTFR1L, MTHFD1, MTUS1, MX2, MYH10, MYH11, MYH14, MYH9, MYO1C, MYO1E, MYO6, N4BP1, N4BP2, NACA, NAP1L1, NAP1L4, NAV2, NCAPG, NCK1, NDC80, NDRG1, NDUFAF7, NECAP2, NECTIN2, NEDD1, NEDD4L, NEFH, NEFM, NEK1, NF2, NHERF1, NHS, NHSL1, NIBAN2, NMT1, NOTCH2, NPM1, NQO1, NRM, NUCLEOLIN, NUDC, NUDT5, NUFIP2, NUMA1, NUMB, NUP133, NUP153, NUP214, NUP54, NUP62, NUP98, OBI1, OCRL, OSBPL3, OSBPL9, OTUD4, OXR1, OXSR1, PABPC1, PABPC1L, PABPC4, PAICS, PAK1, PAK2, PAK3, PALLD, PALM, PALM2AKAP2, PALM3, PALS1, PARD3B, PATJ, PATL1, PBDC1, PC, PCBP1, PCBP2, PCBP3, PCCA, PCCB, PCDH1, PDAP1, PDLIM1, PDLIM5, PEAK1, PEX5, PFKL, PFN1, PHACTR4, PHAF1, PHLDB1, PHLDB2, PHYHIPL, PICALM, PIK3C2A, PKM, PKN1, PKN2, PKP4, PLA2G4A, PLEC, PLEKHA5, PLEKHA6, PLEKHG3, PLEKHN1, PLEKHO2, PLK1, PPAT, PPFIBP1, PPID, PPL, PPME1, PPP1R12A, PPP1R13L, PPP1R15B, PPP1R9A, PPP1R9B, PPP2R2A, PPP2R3A, PPP2R5D, PPP3CA, PPP4R1, PPP6R1, PPP6R3, PRDX1, PRDX2, PRDX4, PRPF40A, PRPH, PRRC2A, PRRC2B, PRRC2C, PRUNE1, PSD3, PSMB10, PSMD1, PSMD14, PTBP1, PTK2, PTPN12, PTPN6, PUF60, PUM1, PXN, RAB10, RAB11FIP1, RAB11FIP2, RAB11FIP5, RAB1A, RACK1, RAN, RANBP2, RANBP3, RAP2A, RAP2B, RAPGEF2, RAPH1, RASAL1, RBM22, RBM47, RC3H1, RDX, RGL3, RHEB, RINT1, RIPK1, RNF121, RNF214, RNF25, ROCK1, RPA1, RPAP3, RPL11, RPL22, RPL23, RPL3, RPL9, RPLP0, RPRD2, RPS16, RPS2, RPS20, RPS23, RPS27L, RPS3, RPS6KA1, RPS6KC1, RRM2, RRM2B, RTN4, RUFY1, RUVBL1, S100A11, SACK1B, SACK1H, SASS6, SCEL, SCFD2, SCRIB, SCYL1, SCYL2, SDCBP, SEC13, SEC14L2, SEC16A, SEC22B, SEC23IP, SEC24A, SEC24B, SEC31A, SECISBP2L, SERBP1, SERPINH1, SF1, SF3A3, SF3B1, SF3B3, SGSM3, SH3BP2, SH3BP4, SH3GL1, SH3KBP1, SH3PXD2A, SH3PXD2B, SH3RF1, SHCBP1, SHROOM2, SHROOM3, SHROOM4, SIKE1, SIPA1L1, SIPA1L3, SKA1, SKA3, SKP1, SLAIN2, SLC12A6, SLC25A31, SLC2A1, SLC4A7, SLC7A6OS, SLITRK4, SLK, SMAP1, SMCR8, SMG7, SMG9, SMTN, SNAP23, SNAP29, SNAP91, SNCG, SND1, SNF8, SNRPD2, SNRPE, SNRPF, SNRPN, SNUPN, SNX1, SNX2, SNX27, SNX5, SNX6, SNX7, SNX9, SORBS1, SORBS2, SPAG5, SPAG9, SPART, SPATA2, SPC25, SPDL1, SPECC1L, SPICE1, SPTAN1, SPTBN1, SPTBN2, SQSTM1, SREBF2, SRP54, SRP68, SRPRA, SSH1, SSH2, STAM, STAMBPL1, STAT1, STAT3, STAU1, STAU2, STIL, STIM1, STK10, STK24, STMN1, STRN, STRN3, STRN4, STXBP5, SVIL, SWAP70, SYAP1, SYMPK, SYNCRIP, SYNJ1, SYNJ2, SYNM, SYNPO, SYNRG, SYTL2, SYTL4, SYTL5, TAB1, TAB2, TACC2, TACC3, TAF15, TAF7, TAF9, TAGLN, TAGLN2, TANC2, TANK, TARDBP, TBC1D10A, TBC1D10B, TBC1D15, TBC1D5, TBCB, TBCC, TBCE, TCF12, TCP1, TDRP, TES, TFDP1, TGS1, TIMM44, TIPRL, TJP1, TJP2, TKT, TLN1, TLN2, TMEM33, TMF1, TMOD3, TMPO, TNK1, TNPO1, TNPO2, TNRC6A, TNRC6B, TNS1, TNS3, TNS4, TOB2, TOP2A, TOP2B, TOR1AIP1, TOX4, TP53BP2, TRAP1, TRAPPC12, TRIM25, TRIP6, TSC22D1, TTF2, TTK, TUBA1C, TUBA4A, TUBB, TUBB1, TUBB2B, TUBB3, TUBB4B, TUBB6, TWF1, TWF2, TXN, TXNIP, UACA, UBAP2, UBAP2L, UBC, UBP1, UBXN4, UEVLD, UPF1, UPRT, USH1C, USO1, USP4, USP5, USP6NL, USP7, UTP14A, VASP, VCL, VCP, VCPIP1, VDAC2, VDAC3, VIM, VPS37A, VPS8, WASHC2C, WASL, WDR37, WDR43, WIPI2, WNK1, WWTR1, XAB2, XIAP, XRN1, YTHDC2, YTHDF3, YWHAZ, ZC3HAV1, ZFP36L2, ZFP91, ZFR, ZFYVE1, ZFYVE16, ZNF148, ZW10, ZYX

Column: mbc-32-1221-s002.xlsx-raw_data-Gene_Symbol_8; mbc-32-1221-s002.xlsx-ratio-Gene_Symbol_8
Caption: Click here for additional data file
Genes (854): AASDHPPT, ABCE1, ABCF1, ABCF3, ABLIM1, ABLIM3, ABR, ACACA, ACACB, ACIN1, ACOT7, ACTG1, ACTN1, ACTN3, ACTN4, ADAR, AFAP1, AFDN, AFTPH, AGFG1, AGO2, AHCYL1, AHCYL2, AHNAK, AKAP1, AKAP12, AKAP13, AKAP9, ALDH1A1, ALMS1, AMOTL1, AMPD2, ANK3, ANKRD17, ANKRD28, ANKRD52, ANKS4B, ANLN, ANXA1, ANXA2, AP3B1, AP3B2, APBB2, APOBR, ARAF, ARAP3, ARCN1, ARF4, ARF5, ARF6, ARFGAP2, ARFGEF1, ARFIP1, ARHGAP1, ARHGAP12, ARHGAP21, ARHGAP29, ARHGAP31, ARHGAP32, ARHGAP35, ARHGAP42, ARHGEF28, ARHGEF5, ARHGEF7, ARL15, ARPC1B, ASAP1, ASAP2, ASCC3, ASMTL, ASNS, ATG2B, ATG3, ATP1A1, ATP4A, ATP6V1A, ATXN10, ATXN2, ATXN2L, AURKA, BACH1, BAIAP2L1, BCAR1, BCAR3, BCAS1, BCAS3, BIRC6, BLTP3B, BMP2K, BRAF, BRCA1, BRCA2, BRIP1, BUB1, BUB1B, BZW2, C1orf116, C1orf198, CAD, CAMK2D, CAMK2G, CAMSAP1, CAMSAP2, CAMSAP3, CAPG, CAPRIN1, CAPZA1, CAPZA2, CAPZB, CARMIL1, CARS1, CASP8, CAST, CAT, CAV1, CC2D1A, CCDC102A, CCDC22, CCDC43, CCDC6, CCT2, CCT4, CCT5, CCT6A, CCT8, CD2AP, CDC123, CDV3, CEBPZ, CEP152, CEP164, CEP170, CEP170B, CEP350, CEP43, CEP55, CEP85, CEP97, CGN, CHMP4B, CHMP5, CIAPIN1, CIP2A, CKAP2, CKAP2L, CKAP5, CLASP1, CLASP2, CLIC1, CLINT1, CLIP1, CLMN, CLTC, CNN2, CNN3, CNOT1, CNOT12, CNOT8, COBL, COBLL1, COG1, COL17A1, COPA, COPB1, COPB2, COPG2, CORO1B, CORO1C, CORO7, CPAP, CPSF3, CRMP1, CSDE1, CSK, CSRP1, CTDSP2, CTNNA1, CTNNB1, CTNND1, CTTN, CTTNBP2NL, CUL4A, CYLD, CYP1B1, CYP4A11, CYP4F22, DAB2, DBN1, DBNL, DBT, DCLK1, DCP1A, DCTN1, DCTN2, DCTN4, DDX17, DDX3X, DDX4, DDX6, DENND4C, DENND6A, DEPDC7, DES, DGKA, DKC1, DLGAP5, DNAJC13, DOCK1, DOCK5, DOCK7, DOK1, DPYSL2, DPYSL3, DRG1, DSC3, DSG2, DSP, DVL2, DVL3, DYNC1LI2, EDC3, EDC4, EEF2, EEF2K, EFHD1, EFHD2, EHBP1, EHBP1L1, EHD1, EHD3, EIF2A, EIF2AK2, EIF2B1, EIF2S1, EIF3A, EIF3C, EIF3D, EIF3E, EIF3H, EIF3J, EIF4B, EIF4EBP3, EIF4G1, EIF4G2, EIF4G3, EIF5, ELP4, EMD, EML4, ENAH, ENDOD1, EPB41L1, EPB41L5, EPG5, EPRS1, EPS15, EPS15L1, EPS8, EPS8L2, ERBIN, ERC1, ERCC6L, ESYT1, ESYT2, ETF1, EVL, EVPL, EXO5, EXOC4, EXOC7, EXOSC10, EZR, FAM107B, FAM114A2, FAM120A, FAM193A, FARSB, FASN, FCHO2, FERMT2, FGD4, FGD6, FHL2, FHOD1, FIGNL1, FKBP15, FLNA, FLNB, FLNC, FLOT2, FNBP1L, FOXO3, FRMD4B, FXR1, FYCO1, G3BP1, G6PD, GAB1, GAK, GAPVD1, GBE1, GBP6, GDI2, GEN1, GFAP, GGA3, GIGYF2, GIT1, GIT2, GLRX3, GOLGA3, GOLGA4, GOLGA5, GPATCH1, GPRIN1, GRK2, GSPT1, GTSE1, HAUS3, HAUS6, HBS1L, HCFC1, HDLBP, HELLS, HGS, HIVEP2, HMMR, HNRNPA1, HNRNPAB, HNRNPD, HNRNPM, HNRNPR, HNRNPU, HS1BP3, HSP90AB1, HSPA1A, HSPA4L, HSPA5, HSPA8, HSPA9, HSPH1, IARS2, IBTK, IFFO2, IFIH1, IFT74, IGBP1, IMPDH2, INPP5B, INPP5F, IPO7, IQGAP1, IRS2, ISG15, ITGB1, ITPRID2, JCAD, JPT1, JUP, KANK1, KANK2, KIAA1217, KIAA1671, KIDINS220, KIF11, KIF13B, KIF1B, KIF5A, KIF5B, KLC1, KNL1, KPNA3, KPNA4, KRT18, KRT19, KRT8, KTN1, LAD1, LARP1, LARP4, LASP1, LATS1, LBR, LIMA1, LIMD1, LIMS1, LLGL1, LMNA, LMO7, LPP, LRCH3, LRRC7, LRRFIP2, LRSAM1, LTA4H, LTV1, LUZP1, LYPLA2, LZIC, LZTS2, MACC1, MACF1, MADD, MAGED1, MAGED2, MAGI3, MAP3K1, MAP4, MAP4K4, MAP7, MAP7D1, MAP7D3, MAPK8IP3, MAST4, MAT2A, MB21D2, MCCC1, MDM4, MED15, MED23, MICAL3, MICALL2, MID1IP1, MINK1, MIOS, MISP, MLXIP, MNMIP1, MPDZ, MPHOSPH8, MPP1, MRE11, MRPS31, MRTFA, MRTFB, MSN, MTCL1, MTFR1, MTFR1L, MTFR2, MTHFD1, MTR, MTUS1, MVP, MYH10, MYH11, MYH14, MYH9, MYO1B, MYO1C, MYO1D, MYO1E, MYO6, N4BP2, NANP, NAP1L1, NAP1L4, NAV2, NAV3, NCK1, NDRG1, NDUFAF7, NECAP2, NEDD1, NEDD4L, NEFH, NEK1, NEK9, NF2, NHERF1, NHS, NHSL1, NIBAN2, NPM1, NQO1, NRM, NUCLEOLIN, NUDC, NUDT5, NUFIP2, NUP188, NUP214, NUP58, NUP62, NUP88, NUP98, OBI1, OCRL, OFD1, OSBPL3, OSBPL9, OSTF1, OTUD4, OXR1, OXSR1, PABPC1, PABPC1L, PABPC4, PAICS, PAK1, PAK2, PAK3, PALLD, PALM2AKAP2, PALM3, PARD3B, PARG, PARVA, PASK, PATJ, PATL1, PBDC1, PC, PCBP1, PCBP2, PCBP3, PCCA, PCCB, PCDH1, PDAP1, PDE4DIP, PDLIM1, PDLIM5, PEAK1, PEX5, PFKL, PHACTR4, PHAF1, PHLDB1, PHLDB2, PHYHIPL, PICALM, PIK3C2A, PKLR, PKM, PKN1, PKN2, PKP3, PKP4, PLA2G4A, PLEC, PLEKHA5, PLEKHA6, PLEKHG3, PLEKHN1, PLIN2, PLIN3, PNPLA8, POLR2B, PPAT, PPFIBP1, PPID, PPL, PPP1CC, PPP1R12A, PPP1R13B, PPP1R13L, PPP1R15B, PPP1R9A, PPP1R9B, PPP2R2A, PPP2R3A, PPP3CA, PPP3CB, PPP4R1, PPP6R1, PPP6R2, PPP6R3, PRDX1, PRDX2, PRDX4, PRPH, PRRC1, PRRC2A, PRRC2B, PRRC2C, PRUNE1, PSD3, PSMD1, PSMD14, PTBP1, PTK2, PTPN12, PTPN13, PTPN14, PTPN23, PUF60, PUM1, PUM2, PXN, RAB10, RAB11FIP1, RAB1A, RACK1, RANBP2, RAP2A, RAPGEF6, RAPH1, RASAL1, RASAL2, RBM44, RBM47, RC3H1, RDX, RHEB, RINT1, RIPK1, RNF121, RNF214, RNF25, ROCK1, RPL11, RPL15, RPL23, RPL3, RPL9, RPLP0, RPS16, RPS2, RPS23, RPS27L, RPS3, RPS6KA1, RRM2, RRM2B, RTN4, RUFY1, RUVBL1, S100A11, S100A6, SACK1B, SACK1H, SASS6, SCEL, SCFD1, SCFD2, SCRIB, SCYL1, SCYL2, SDCBP, SEC13, SEC16A, SEC22B, SEC23IP, SEC24B, SEC31A, SECISBP2, SECISBP2L, SERBP1, SERPINH1, SF3A3, SF3B1, SF3B3, SFN, SGSM3, SH3BP2, SH3BP4, SH3GL1, SH3KBP1, SH3PXD2B, SH3RF1, SHCBP1, SHROOM2, SHROOM3, SHROOM4, SIK3, SIMC1, SIPA1L1, SIPA1L3, SKA3, SLAIN2, SLC25A31, SLC2A1, SLC4A7, SLITRK4, SLK, SMAP1, SMCR8, SMG7, SMG9, SMTN, SMYD4, SNAP29, SNAP91, SNCG, SND1, SNF8, SNRPD2, SNRPN, SNX27, SNX5, SNX6, SNX9, SORBS1, SORBS2, SPAG5, SPAG9, SPART, SPATA2, SPDL1, SPECC1L, SPICE1, SPTAN1, SPTBN1, SPTBN2, SPTBN4, SQSTM1, SREBF2, SRGAP2, SRP54, SRP68, SRPRA, SSH1, SSH2, SSH3, STAM, STAMBPL1, STARD13, STAT1, STAT3, STAU1, STIL, STIM1, STK24, STOM, STRIP1, STRN, STRN3, STRN4, STXBP5, SVIL, SWAP70, SYAP1, SYNCRIP, SYNE2, SYNJ1, SYNJ2, SYNM, SYNPO, SYNRG, SYTL2, SYTL4, SYTL5, TAB1, TAB2, TACC1, TACC2, TACC3, TAF15, TAF7, TAGLN2, TANC1, TANC2, TANK, TARDBP, TBC1D10B, TBC1D15, TBC1D5, TBCB, TBCE, TCP1, TES, TFDP1, TFG, TGS1, TIMM44, TIPRL, TJP1, TJP2, TKT, TLN1, TLN2, TMEM33, TMF1, TMOD3, TMPO, TNK1, TNPO1, TNPO2, TNRC6A, TNRC6B, TNS1, TNS3, TNS4, TOB2, TOP2A, TOP2B, TP53BP2, TRAP1, TRAPPC12, TRIM25, TRIP6, TSC1, TSC22D1, TTF2, TTK, TUBA1C, TUBA4A, TUBB, TUBB1, TUBB2B, TUBB3, TUBB4B, TUBB6, TWF1, TWF2, TXN, TXNIP, UACA, UBAP2, UBAP2L, UBC, UBXN4, UEVLD, UNC45A, UPF1, USH1C, USO1, USP10, USP15, USP4, USP47, USP5, USP6NL, USP8, UTP14A, VASP, VCL, VCP, VCPIP1, VDAC2, VDAC3, VIM, VPS37A, VPS8, WASHC2C, WASL, WDR37, WIPI2, WNK1, WWC1, WWTR1, XAB2, XIAP, XRN1, YTHDC2, YTHDF3, YWHAZ, ZC3HAV1, ZFR, ZFYVE1, ZFYVE16, ZW10, ZYX
